Paper: PMC3653724 (part 2 of 2)
Source: Rummagene, which extracts columns of genes from supplementary tables. Genes are given as human symbols even where the study used another organism, and not in the table's order.

Column: 2040-2392-4-10-S1.xls-9_Expression_and_Inherited_Sets-Unnamed_49
Genes (1663): A1BG, A2M, AASDH, ABCA1, ABCB9, ABCC5, ABCC8, ABCD2, ABCG4, ABHD3, ABLIM2, ABTB1, ABTB3, ACADSB, ACHE, ACIN1, ACKR3, ACOT7, ACSBG1, ACSL4, ACSL5, ACTA1, ACTL6B, ACTN1, ACTR1B, ACY3, ADAM17, ADAMTS9, ADARB1, ADCYAP1, ADGRG1, ADGRG5, ADGRL2, ADGRV1, ADI1, ADIRF, ADM, ADORA2B, ADPRHL1, AEBP1, AEN, AFDN, AFM, AGA, AHI1, AHRR, AHSG, AIF1, AK2, AKAP7, AKR1C2, AKR1C3, AKT1, ALAS1, ALDH18A1, ALDH1A3, ALDH1L1, ALDH4A1, ALOX5AP, ALPK1, ALPL, ALS2CL, AMBP, AMPH, AMT, AMY2B, ANAPC13, ANAPC4, ANGPT2, ANGPTL4, ANK1, ANKLE2, ANKRA2, ANKRD12, ANKRD20A1, ANKRD29, ANKRD6, ANKRD9, ANTXR1, ANXA1, ANXA11, ANXA2, AP2A2, APBB1, APLNR, APOA1, APOA2, APOA4, APOB, APOC1, APOE, APOH, APOM, APP, APPL1, AQP4, ARAP3, ARC, AREG, ARFGAP1, ARHGAP10, ARHGAP23, ARHGAP24, ARHGAP39, ARHGAP4, ARHGEF1, ARHGEF3, ARID1A, ARK2C, ARL1, ARMC10, ARMC8, ARMCX2, ARMCX5, ARPC5, ARPP21, ARRB1, ARRDC3, ARRDC4, ASAP1, ASB13, ASPM, ASS1, ATF3, ATOSA, ATP1A1, ATP1A3, ATP1B1, ATP2B2, ATP2B3, ATP6V0D1, ATP6V0E1, ATP6V1A, ATP6V1C1, ATP6V1G2, ATP8B2, ATP8B4, ATRN, ATRNL1, B3GNT2, B3GNT6, B4GALNT1, BACE2, BAG3, BAIAP2, BAIAP2L1, BAIAP2L2, BANK1, BATF, BBS5, BCAN, BCAR1, BCAS4, BCAT1, BCHE, BCL2A1, BCL6, BCL7A, BEX2, BEX3, BEX5, BHLHE22, BID, BIK, BIRC3, BLMH, BLVRB, BMS1, BRCC3, BRD2, BRD3, BRPF1, BRSK1, BRSK2, BST2, BTBD17, BTG1, BTG3, BTN2A1, C12orf76, C18orf32, C1GALT1, C1QB, C1QC, C1orf21, C1orf52, C1orf54, C2CD5, C3, C3orf18, C4B, C5, C8orf74, C9, CA12, CAAP1, CABIN1, CABP1, CACHD1, CACNA1A, CACNA2D3, CADM1, CADM3, CADPS, CADPS2, CALB2, CALY, CAMK1G, CAMK2G, CAMK2N2, CARHSP1, CARM1, CARMIL2, CARTPT, CASP7, CBLN2, CBLN4, CBS, CCDC102B, CCDC136, CCDC184, CCDC25, CCDC34, CCDC50, CCDC57, CCDC69, CCDC90B, CCDC92, CCDC93, CCL17, CCL22, CCN1, CCNB1IP1, CCND2, CCNL1, CCPG1, CCR1, CCSER1, CCT8, CD14, CD160, CD163L1, CD24, CD300LG, CD38, CD44, CD52, CD69, CD74, CD8A, CD9, CD96, CD99, CDC14B, CDC25B, CDC40, CDH10, CDH11, CDH12, CDK14, CDK5R1, CDKN1A, CDKN2C, CDS1, CEBPD, CELF5, CELSR3, CEMIP2, CEP41, CEP57, CES1, CETP, CFAP410, CFAP68, CFH, CFHR1, CFLAR, CHCHD10, CHD5, CHGA, CHGB, CHI3L1, CHI3L2, CHKB, CHLSN, CHN2, CHRD, CHRM1, CHST10, CHST12, CIB4, CIITA, CINP, CIRBP, CITED2, CKB, CKLF, CKMT1A, CLCF1, CLCN3, CLDN10, CLDN23, CLDN5, CLEC16A, CLEC18C, CLEC2B, CLIC1, CLIC3, CLIC4, CLIP1, CLIP4, CLNK, CLTB, CLU, CLYBL, CMPK2, CMTM3, CMTM7, CNDP1, CNN3, CNNM1, CNOT6L, CNPY3, CNR1, COBLL1, COL20A1, COL24A1, COL4A1, COL6A1, COL7A1, COMMD2, COMMD4, COMMD6, COPG1, CORO6, CORT, COX19, COX7A1, COXFA4, CP, CPEB2, CPLX1, CPLX2, CPNE3, CPSF1, CR2, CRH, CROCC, CRY1, CRYM, CRYZ, CSDC2, CSMD2, CSRP2, CST3, CST5, CSTA, CSTF2T, CTBP1, CTIF, CTNNAL1, CTSA, CTSH, CTSZ, CUX1, CX3CR1, CXCL10, CXCL16, CXCL2, CXCR4, CYB561A3, CYB5D2, CYBA, CYBB, CYFIP1, CYGB, CYP11A1, CYP1B1, CYP2C8, CYP2E1, CYP3A5, CYTH3, DACH1, DAPK1, DARS1, DBNDD1, DBNDD2, DCLK1, DCTN5, DDIT4, DDR1, DDX60, DECR1, DENND2D, DENND3, DEPP1, DFFA, DGCR2, DHRS11, DHRS9, DIAPH1, DIRAS1, DIXDC1, DLL1, DLX1, DMAP1, DNAJB1, DNAJC18, DNM1L, DNMBP, DOCK1, DPP6, DPYD, DPYSL2, DPYSL3, DRC4, DST, DTNA, DUSP4, DUSP5, DUSP8, DYNC1I1, DYNLT1, DYRK3, EAF1, ECE2, ECM1, ECPAS, EDRF1, EEF1E1, EEF2K, EEIG1, EEIG2, EEPD1, EFCAB7, EFEMP1, EFNA1, EHD4, EIF2AK3, EIF3A, EIF3K, EIF5, ELAPOR2, ELAVL1, ELAVL4, ELK1, ELMOD1, ELMOD3, ELOB, ELOVL5, EMC8, EMP1, EMP3, EMX1, ENO2, ENOSF1, ENPP2, ENTPD3, ENTREP1, EPC1, EPHB6, EPHX1, ERC1, ERGIC3, ERICH3, ESRRA, ESRRG, ETFRF1, ETS2, EVL, EWSR1, EXOG, EXT2, EXTL2, EYA2, EZR, F12, F13A1, F13B, F2, FAAP20, FAIM, FAIM2, FAM107A, FAM120AOS, FAM124A, FAM133B, FAM174B, FAM216A, FAM3C, FAM43A, FAM81A, FAM89A, FAM89B, FAR2, FAS, FBLN2, FBXO31, FCER1G, FCGBP, FCN3, FCRL4, FDFT1, FERMT2, FES, FEZF2, FGB, FGD6, FGF12, FGF9, FGFBP2, FGFRL1, FGG, FHAD1, FHL2, FILIP1, FKBP8, FLNC, FLOT2, FLRT3, FMR1, FN1, FNDC3B, FNDC4, FNDC5, FNTA, FOCAD, FOXL2NB, FOXO1, FOXO3, FRMPD2, FSAF1, FSD1, FSTL5, FTL, FUT4, FXYD2, FYN, FYTTD1, G3BP2, GABPB1, GABRA1, GABRA5, GABRB3, GABRD, GABRE, GABRG2, GAD1, GAD2, GADD45B, GADD45G, GALNT12, GAS2, GATA3, GATD3, GBE1, GBP1, GBP2, GBP4, GBP5, GC, GCA, GCNT1, GCSAM, GFAP, GFM1, GFOD1, GFOD2, GFRA2, GHSR, GIMAP6, GLDC, GLIS3, GLO1, GLRB, GLS2, GLUD1, GNA12, GNA13, GNA15, GNAS, GNB2, GNG2, GNLY, GNPDA2, GOLGA6L4, GOLGA8B, GOT2, GPNMB, GPR155, GPR15LG, GPR68, GPR83, GPRASP2, GPX3, GRIA1, GRIN1, GRIN3A, GRK4, GRK5, GSDMB, GSDME, GSN, GSPT1, GSTM3, GSTT1, GYPC, GZMB, H1-0, H1-1, H1-2, H2AC18, H2AC20, H2BC12, H2BC21, H2BC5, H3C10, H3C14, H3C4, HACD1, HAMP, HAPLN4, HARS1, HAVCR2, HBD, HCK, HCLS1, HDC, HEBP2, HENMT1, HERC6, HES4, HES6, HEY1, HEY2, HFE, HILPDA, HINT1, HIPK2, HLA-A, HLA-DQA1, HLA-DQB1, HLA-DRB1, HLA-G, HMBOX1, HMG20B, HMGN3, HNF1B, HNRNPA0, HNRNPD, HNRNPLL, HNRNPU, HOPX, HPRT1, HPX, HS3ST3B1, HSP90AA1, HSP90B1, HSPA1A, HSPA1B, HSPA1L, HSPA6, HSPB1, HSPB3, HSPB6, HSPB8, HSPBP1, HTATIP2, HTR4, HYLS1, ICA1, ICAM1, ID3, IDH3B, IDI1, IER3, IER5L, IFI16, IFI6, IFIT3, IFITM1, IFITM2, IFITM3, IFNLR1, IFTAP, IGDCC3, IGFBP4, IGFBP5, IGFBP7, IGFBPL1, IGHMBP2, IGL, IGLL1, IKZF1, IL17RB, IL18R1, IL1R2, IL21R, IL2RB, IL32, IL4R, IL6ST, INA, INPP5D, INPP5J, INPPL1, INSM2, INTS1, INTS6, INTU, IRF2BP2, ISG15, ISOC1, ITGA2B, ITGAM, ITGB1, ITGB1BP1, ITGB2, ITGB5, ITGB7, ITIH2, ITIH4, ITPKA, ITPKB, ITPR1, JADE1, JADE3, JAK1, JAKMIP1, JDP2, JMJD6, JUN, JUNB, KALRN, KANK1, KATNA1, KAZN, KCNA5, KCNB1, KCNB2, KCNC1, KCNG1, KCNH3, KCNH4, KCNIP3, KCNIP4, KCNJ16, KCNK12, KCNMA1, KCNMB1, KCNMB4, KCNN3, KCNN4, KCNS1, KCNT1, KCTD12, KDM5D, KHNYN, KIAA1549L, KIF17, KIF1B, KIF1C, KIF2A, KIF5A, KIFC2, KIR3DL3, KIT, KLF10, KLF15, KLF6, KLF7, KLHDC7A, KLHL24, KLHL36, KLHL41, KLHL5, KLHL6, KLHL8, KLRC3, KLRF1, KLRK1, KNDC1, KNG1, KRT1, KRT6A, KRT75, KYAT3, L1TD1, LACTB2, LAMA5, LAMP5, LANCL1, LAPTM5, LARGE1, LARP1B, LARP4B, LATS2, LCK, LCMT1, LCN15, LCP1, LCP2, LEF1, LGALS14, LGALS3, LGALS3BP, LGALSL, LGI3, LHB, LHX6, LIAT1, LIFR, LIME1, LIMK1, LIMK2, LINGO2, LITAF, LMO2, LMO3, LMO4, LRBA, LRFN4, LRP1, LRP1B, LRP4, LRRC32, LRRC42, LRRC8D, LRRK1, LSM3, LUM, LUZP1, LY96, LYN, LYPD1, LYPLAL1, LYSMD4, LZTFL1, MACROH2A2, MAGI1, MAGOH, MAGT1, MAL2, MAN2A1, MAOB, MAP2K1, MAP3K12, MAP3K13, MAP3K20, MAP3K6, MAP3K7CL, MAP4, MAP7D2, MAPK10, MAPK13, MAPK9, MAPRE2, MARK1, MASP2, MATK, MATR3, MAX, MBP, MBTPS1, MC1R, MCL1, MCOLN3, MCUR1, ME3, MED17, MEMO1, MERTK, MET, METRN, MEX3D, MFGE8, MFSD6L, MGP, MGST1, MIA, MIB1, MIB2, MID1, MIGA2, MIMS1, MIS18BP1, MKNK2, MOB1A, MOB3B, MORC3, MPC2, MPP1, MRAP2, MRPL50, MRPS26, MRPS30, MRS2, MSI2, MSMO1, MSN, MSX1, MT1A, MT1X, MT2A, MTFP1, MTHFD2, MTSS1, MYADM, MYBL1, MYBPC1, MYBPHL, MYH14, MYLIP, MYO18A, MYO5A, MYOG, MYOM2, MYOZ3, MYT1L, NAA25, NAGLU, NAGPA, NAP1L5, NAPB, NAPG, NBPF10, NBPF20, NCALD, NCDN, NCOA1, NCOA3, NCR3, NCS1, NDFIP1, NDRG2, NECAB3, NECTIN3, NEDD4L, NEFH, NEFL, NEFM, NELL1, NELL2, NETO2, NEUROD6, NFIB, NFIX, NFKBIZ, NGB, NGEF, NIBAN2, NINJ1, NIPA2, NIPSNAP1, NKAIN2, NKAIN4, NKG7, NLGN4Y, NME4, NME5, NMNAT2, NMT2, NOAZFP, NOS2, NOTCH2, NOVA1, NOVA2, NOXA1, NPAS4, NPPA, NPRL3, NPY, NQO1, NR2F1, NR2F2, NR3C1, NR4A3, NRG2, NRGN, NRIP3, NRN1, NRP1, NSDHL, NSF, NSFL1C, NSG1, NTSR2, NUDCD2, NUDCD3, NUDT14, NUFIP2, NUMBL, OAF, OAS1, OGDHL, OLA1, OLR1, OPN3, OPRK1, OR2L13, OR2W3, ORM1, ORM2, OSBP2, OSBPL8, OSGIN2, OSM, OSMR, OVGP1, OXR1, OXTR, P2RX5, P4HA1, P4HA2, PABPC1, PAG1, PAK1, PAK6, PALLD, PAM, PANX2, PAQR8, PARM1, PBX2, PCDH10, PCDH20, PCDH7, PCNT, PCNX2, PCP4, PCSK1, PCSK2, PDCD6, PDE1B, PDE4B, PDE4DIP, PDE7B, PDE8A, PDE8B, PDGFD, PDGFRA, PDK4, PDLIM4, PDLIM5, PDP1, PDXDC1, PDYN, PDZD4, PELI3, PFDN5, PFKP, PGAP1, PGLYRP2, PGM1, PGP, PGRMC2, PHACTR1, PHACTR2, PHF10, PHKA2, PHYHIP, PIAS2, PICK1, PIGP, PIR, PITPNC1, PKD1, PLA1A, PLA2G12A, PLA2G1B, PLAAT3, PLAAT4, PLCXD2, PLCXD3, PLD1, PLEKHA6, PLEKHG1, PLGRKT, PLIN2, PLOD1, PLOD2, PLOD3, PLSCR1, PLSCR4, PLTP, PLXDC2, PNKD, PNMA3, PNMA6A, PNOC, POLA1, POLR2K, POLR3H, POPDC3, PPARA, PPARGC1A, PPEF1, PPFIA4, PPIC, PPIL4, PPM1A, PPM1F, PPP1CA, PPP1R13B, PPP1R16B, PPP1R26, PPP1R3C, PPP2R1A, PPP6R3, PPWD1, PRCP, PRDX4, PREPL, PRF1, PRG2, PRICKLE1, PRKAR2B, PRKCB, PRKCE, PRKCG, PRKCH, PRKDC, PRKRA, PRKRIP1, PRMT2, PRNP, PROC, PROS1, PRP4K, PRPSAP2, PRR14, PRRT2, PRRX1, PRSS23, PSAT1, PSEN2, PSIP1, PSMG1, PTBP1, PTCH1, PTGDR, PTGR3, PTGS2, PTH2R, PTK2B, PTMA, PTPN1, PTPN4, PTPN5, PTPRK, PTPRR, PTPRT, PTPRZ1, PTTG1IP, PUF60, PVALB, PWWP3B, PXDC1, PYGB, PYHIN1, QDPR, RAB11FIP3, RAB11FIP4, RAB11FIP5, RAB13, RAB27A, RAB30, RAB31, RAB33A, RAB37, RAB38, RAB39B, RAB3A, RAB40C, RABGEF1, RABL6, RAD23B, RAI14, RALGDS, RALGPS2, RANGAP1, RAP1A, RAPGEF6, RAPGEFL1, RARA, RASA4, RASAL1, RASD2, RASGEF1C, RASGRP1, RASIP1, RASL10B, RASSF4, RASSF8, RBFOX1, RBFOX2, RBL2, RBMS1, RBPJ, RBPMS2, RCAN2, RCL1, RDH10, RECQL5, REEP6, RELL2, RETREG1, REXO1, RFLNB, RFX4, RGCC, RGS10, RGS12, RGS2, RGS20, RGS4, RGS7, RHBDF2, RHBDL1, RHBDL3, RHOB, RHPN2, RILPL2, RIMS3, RIMS4, RIPK1, RIPOR2, RMDN2, RND2, RNF130, RNF157, ROBO1, ROGDI, RORB, RPL17, RPL22L1, RPL26, RPL26L1, RPL31, RPL34, RPL39, RPL41, RPL7, RPL9, RPN2, RPS15A, RPS17, RPS2, RPS24, RPS27L, RPS29, RPS3A, RPS7, RREB1, RRM2, RSAD2, RSKR, RSL24D1, RSRC2, RTN1, RTN4, RUNDC3B, RUNX3, RWDD2A, RXRA, RXRB, RYR2, S100A10, S100A11, S100A16, S100A8, S1PR5, SAMD14, SAMD3, SAMHD1, SAMSN1, SAR1B, SAT1, SAV1, SCAMP5, SCARA3, SCARB1, SCARB2, SCCPDH, SCHIP1, SCIMP, SCN1A, SCN1B, SCN2B, SCN3B, SCN4B, SCN5A, SCNN1D, SDC2, SDC4, SDF2L1, SDK2, SEC16A, SEC16B, SEC22C, SEC23B, SEC63, SEL1L, SELENOH, SELL, SEMA3C, SEMA5A, SEMA5B, SEPHS1, SEPHS2, SERINC2, SERPINA3, SERPINA4, SERPINB1, SERPINB9, SERPINC1, SERPIND1, SERPINE2, SERPINF1, SERPINF2, SERPINH1, SERTAD1, SERTAD4, SETBP1, SETD1A, SEZ6, SF3A3, SFMBT2, SFRP1, SFT2D1, SGCZ, SGK1, SGMS2, SH2B2, SH2D1B, SH2D2A, SH3D19, SH3GL2, SH3TC1, SHD, SHFL, SHISA4, SHISA9, SIT1, SKP1, SLAMF1, SLC15A3, SLC16A3, SLC16A6, SLC16A9, SLC17A6, SLC1A3, SLC20A1, SLC20A2, SLC25A12, SLC25A27, SLC25A29, SLC25A37, SLC29A1, SLC2A5, SLC30A5, SLC32A1, SLC35F5, SLC35H1, SLC39A10, SLC4A8, SLC67A1, SLC6A17, SLC6A7, SLC7A2, SLC7A6, SLC7A8, SLC9A1, SLC9A5, SLC9A9, SLFN5, SLN, SLX4IP, SMC2, SMIM3, SMYD2, SNAP25, SNAPC4, SNCB, SNN, SNRNP200, SNRPG, SNTB1, SNW1, SNX2, SOCS2, SOD2, SORBS3, SORCS1, SOX2, SOX4, SOX9, SP110, SPARC, SPARCL1, SPATA13, SPEF1, SPHK1, SPHKAP, SPIRE1, SPMIP2, SPON2, SPTB, SPTBN1, SPTBN4, SPTY2D1, SQLE, SQOR, SRC, SRD5A1, SREK1IP1, SRGN, SRRM3, SRSF5, SSBP3, SSBP4, SST, SSTR2, ST6GALNAC5, STAC2, STAG3, STAM, STAMBPL1, STAR, STARD10, STARD3, STAT1, STAT4, STEAP2, STIP1, STK26, STK36, STK39, STK4, STOM, STOX2, STXBP1, STXBP5, SUB1, SULF1, SV2B, SVIL, SVOP, SYN2, SYNCRIP, SYT13, SYTL2, SYTL3, SYTL4, TAC1, TAC3, TACC2, TADA1, TADA3, TAGLN2, TAGLN3, TAOK2, TAP1, TAPBPL, TARBP1, TBX21, TCEAL6, TCEAL9, TCERG1L, TCF4, TCF7, TCFL5, TCIRG1, TENT5A, TENT5C, TESC, TEX29, TF, TFAM, TFEC, TGFBI, TGFBR2, TGFBRAP1, TGM2, THBS3, THEMIS, TIAM1, TIMM8B, TIMP1, TIPARP, TJP2, TKFC, TLE2, TLE5, TLK1, TM4SF1, TMBIM1, TMED2, TMEFF2, TMEM117, TMEM145, TMEM14A, TMEM176A, TMEM220, TMEM25, TMEM259, TMEM64, TMPO, TMUB2, TNFRSF10B, TNFRSF17, TNFRSF1A, TNFRSF25, TNFRSF8, TNFSF10, TNFSF8, TNIK, TNK2, TNNT2, TNPO1, TNRC6A, TOM1, TOMM20, TOX, TOX2, TPD52L1, TPM2, TPM4, TPPP3, TPRA1, TRA2B, TRAF1, TRAF3IP2, TRAK2, TRAM1, TRAPPC11, TRAPPC13, TRD, TRDMT1, TRIB1, TRIM14, TRIM24, TRIM25, TRIM37, TRIM4, TRIM58, TRIM69, TRIP10, TRIP13, TRIT1, TRPM2, TSHZ2, TSPAN9, TSPO, TSPYL2, TTC17, TTLL4, TUBA1B, TUBB6, TUBGCP5, TWIST1, TWSG1, TXK, TXNDC5, TXNIP, TYROBP, UBA52, UBAC2, UBALD1, UBASH3B, UBD, UBE2L3, UBE2O, UBE3A, UBL4A, UBQLN4, UCHL1, UCHL3, UCHL5, UGCG, UGGT2, UGT2A1, ULK1, UNG, UPF2, UPP1, UQCR10, UQCRB, UQCRC1, USF2, USP13, USP36, USP4, USP6NL, UTS2, VAMP1, VAMP8, VARS1, VAT1L, VAV3, VCAN, VGF, VHL, VIM, VIP, VOPP1, VPS13C, VSIR, VTA1, VTN, WAS, WASF1, WASF2, WDR1, WDR19, WDR3, WDR64, WDR70, WDR74, WDTC1, WHAMM, WNT6, WWTR1, YAP1, YBX1, YBX3, YIPF5, YPEL4, YWHAQ, YY1AP1, ZBTB10, ZBTB16, ZBTB35, ZBTB40, ZC3HAV1, ZCCHC4, ZFP36, ZFP36L1, ZFYVE16, ZFYVE19, ZFYVE26, ZHX2, ZNF160, ZNF248, ZNF25, ZNF358, ZNF362, ZNF365, ZNF385A, ZNF385D, ZNF391, ZNF395, ZNF525, ZNF540, ZNF585B, ZNF689, ZNF787, ZNF875, ZNHIT1, ZRANB2, ZSWIM4, ZSWIM8, ZYX
